Paper: PMC11250621
Gene lists read by software from the paper's tables and supplementary files (Rummagene). Names were converted to human gene symbols, whatever the organism studied; row order is not kept.

Column: fcimb-14-1405627.nxml-Table_2-Name
Genes (10): IL1B, TP53, RELA, TNF, IFNG, AKT1, IL6, STAT3, JUN, MAPK3

Column: DataSheet_1.csv--name; DataSheet_1.csv--shared_name
Genes (343): MGAM, TOP2A, CYP2B6, EHHADH, EDN1, ESR1, LTA4H, PRKCB, PPARA, NCF1, ALOX5, ERBB2, CD4, CAV1, CTSD, ACHE, MAPK14, ODC1, PTGES, PLAU, CHEK1, GABRA6, EGF, CLDN4, ADH1C, PCOLCE, TNF, TP53, MMP14, MDM2, DUOX2, CEBPA, FOSL1, NFKBIA, UGT1A1, F10, SELE, NOS2, RAF1, GSTM2, IGF2, SREBF1, VCAM1, RB1, CREB1, MAOA, SLC2A4, GSTP1, FASN, DPEP1, JUN, RASGRF2, TIMP2, AUH, CXCL2, FGF10, ADRA1B, BCL2L2, PIM2, PRKACA, CHEK2, BCL2L1, ACLY, NFE2L2, ADRA2A, IGF1R, PDGFRB, E2F1, DNMT3A, NOS3, GABRA1, POR, PIM1, MMP1, CA2, HSD3B1, CHRM4, GSTM1, BAX, SRD5A2, FOS, PCNA, RELA, IL1B, PLCG1, TLR4, IL6, LDLR, PTGS2, PKIA, CDKN2A, BCL2, CYP3A7, ALDH2, HERC5, COL1A2, CDK1, PON1, CDK2, CASP8, MYC, CCNA2, ESR2, ACADM, ADRA1D, EEF1E1, RUNX1T1, IRF3, FYN, JUND, CD40LG, NR1I3, PRKCE, CDKN1C, MMP10, ACP3, MAPK8, PTPN1, PYGM, PLAT, IL10, RUNX2, SCN5A, PECAM1, OLR1, SP1, PTGS1, AR, RPS6KA1, AMY2A, FLT1, CCL2, HAS2, RXRA, FOSL2, TBK1, DCAF5, GABRA2, PDGFB, CDK6, PARP1, NOX1, KDR, SOD1, CCND1, COMT, TNFRSF1A, ACOX1, CHUK, NR3C2, PRSS1, CDK4, OPRM1, HSPB1, NPEPPS, CDKN1A, FAS, FOXO1, TGFB1, MAP2K1, PPARD, IRF1, MAPK3, CYP1A1, HSF1, CASP7, PIK3CG, TNFRSF1B, SULT1E1, UCP2, VEGFA, IKBKB, PTEN, NCOA1, ME1, IL2, DHFR, KCNH2, HSP90AB1, MAPK1, ABCG2, CTRB1, FGF2, PGR, MMP9, ABCA1, CASP3, HK2, CTNNB1, RPSA, RPS6KB1, COL1A1, GDPD5, CYP1B1, EIF6, AKR1C3, SLC6A4, MMP3, ECE1, HIF1A, ADRA2B, ARHGAP35, ABCC4, ERBB3, SERPINE1, CFTR, ALB, NOXA1, NCOA2, PSMD3, SELP, HSPA5, PTGER3, ATP5F1B, MAP3K1, OPRD1, PLA2G4A, MADD, F3, BAK1, MT-ND6, NR1I2, THBD, DIO1, HSD3B2, IL4, DECR1, MUC5AC, ALDH3A1, EDNRA, MAPK7, FGFR1, DRD2, NOX3, IGFBP3, ADRA2C, TRPV1, GABPB1, ECI1, HOXD1, ADRB2, EGFR, OXSM, PPP3CA, GSK3B, CDH1, E2F2, SREBF2, CAT, KCNK2, TOP1, ELK1, AKR1B1, AKT1, DRD1, GABRA3, CXCL8, ADRB1, COL3A1, MPO, CAMKK2, HTT, MAOB, STAT3, BIRC5, BBC3, AGT, CASP9, MAP2, PDE3A, GRIA2, HTR2A, TEP1, CYP7A1, GABRA5, FCER1A, PRKCA, KCNMA1, ACACA, SIRT1, HADHB, ADRA1A, EPHA2, C1R, F7, MMP7, CCNB1, INSR, ELANE, GJA1, CXCL11, CETP, TDP1, IL1A, EGR1, RASA1, XDH, CHRM5, BCL2L10, CXCL10, SLC6A3, CHRNA2, SPP1, DNMT3B, CYP1A2, VIM, CRP, MMP13, ICAM1, HMOX1, SLPI, CHRNA7, GLB1, RXRG, IL6ST, NQO1, NR3C1, AHR, ABCG1, FOSB, BAD, IVL, RASSF1, CHRM2, SAA1, PPARG, IFNG, SLC6A2, STAT1, PTGES2, NKX3-1, DPP4, CHRM1, G6PD, F2, CYP3A4, APP, AHSA1, TIMP1, CHRM3, KCNK10, JUNB, MMP2

Column: DataSheet_2.xlsx-component-target-target; DataSheet_3.xlsx-Sheet1-Gene_ID; DataSheet_3.xlsx-Sheet2-Gene_ID; DataSheet_6.xlsx-Sheet1-GJZLW
Genes (342): STAT1, E2F1, IGF2, SLPI, EDNRA, TIMP2, CCL2, DNMT3A, TNF, LDLR, ABCA1, IL6, PIM1, CDK4, NFKBIA, GABRA3, PTGES, CYP2B6, MAP2, MAPK14, ADRB2, ADRA2C, ADRA1D, CTSD, MYC, CXCL2, F7, PCOLCE, CREB1, EPHA2, KCNK2, FOSL2, EGF, COL1A2, KCNMA1, ACHE, ADRB1, ESR2, ABCG2, TBK1, NR1I2, IGF1R, DNMT3B, CETP, HTT, RPS6KB1, HMOX1, NR3C2, CDH1, VIM, VEGFA, CHRNA7, INSR, BAX, IL1B, FOS, GABRA1, ECI1, NOS3, NFE2L2, AHR, ALDH2, MAPK8, PTEN, FLT1, CHRM1, NR1I3, AGT, MGAM, CD40LG, AHSA1, ACLY, FYN, DPP4, SULT1E1, ELK1, UGT1A1, IRF3, JUNB, G6PD, PSMD3, HERC5, CYP3A7, COL3A1, GABRA2, CLDN4, E2F2, CHRNA2, SPP1, PTGS2, DRD1, NR3C1, IL1A, RASGRF2, NCOA2, EEF1E1, CYP1A1, ME1, EHHADH, TP53, AR, TEP1, SP1, SELE, SLC2A4, SCN5A, CHRM2, IL4, NOX3, RAF1, KCNH2, SERPINE1, SREBF1, THBD, ECE1, DRD2, ESR1, CCND1, HTR2A, OLR1, IVL, FASN, XDH, GABRA5, MUC5AC, ALOX5, GSTP1, POR, CASP9, NKX3-1, SOD1, GABPB1, SELP, CASP8, PTGES2, SLC6A3, TOP1, GSTM1, MAPK1, CHRM5, NQO1, PRKACA, ADRA1B, ODC1, MADD, AKR1B1, RXRG, MMP14, CDK1, RB1, BAK1, GJA1, CXCL10, NOXA1, HSPA5, RASA1, MT-ND6, TGFB1, JUND, HOXD1, DECR1, IL10, PLA2G4A, ACOX1, CAT, OPRM1, NOX1, TLR4, GLB1, MMP1, CHEK1, DPEP1, PPARD, BIRC5, OPRD1, MPO, FOSB, ERBB2, PDGFRB, IFNG, NCF1, HAS2, EDN1, RUNX1T1, MAP3K1, AKR1C3, PRKCE, MAPK3, SIRT1, KCNK10, RPSA, CDK6, CTRB1, FOSL1, PKIA, IL6ST, HK2, CEBPA, ATP5F1B, DUOX2, VCAM1, PTGS1, HIF1A, DIO1, IKBKB, ABCG1, NPEPPS, EIF6, BCL2L1, CYP7A1, ADRA1A, ELANE, BAD, F10, CYP3A4, BBC3, PYGM, BCL2L2, COL1A1, C1R, CDK2, CXCL8, PLAU, FGF2, DCAF5, GSK3B, PCNA, PLCG1, ERBB3, GDPD5, ABCC4, IL2, PRSS1, GSTM2, HADHB, MAPK7, CYP1B1, NOS2, CASP7, EGR1, AMY2A, FAS, F3, PTGER3, PPP3CA, PPARG, TOP2A, RASSF1, DHFR, ACACA, EGFR, LTA4H, CASP3, GABRA6, CHEK2, CCNB1, F2, AUH, FOXO1, ALDH3A1, ACP3, RUNX2, CD4, MAOB, AKT1, PDGFB, CDKN1C, SLC6A2, FGFR1, HSD3B2, ADRA2A, HSPB1, CHRM3, BCL2L10, ICAM1, PLAT, CRP, ADRA2B, TNFRSF1B, ACADM, MMP10, MMP2, FGF10, ADH1C, RELA, UCP2, PON1, CCNA2, SRD5A2, PIK3CG, CAMKK2, RXRA, CTNNB1, HSF1, GRIA2, KDR, MDM2, MMP3, MMP9, PGR, FCER1A, CHUK, STAT3, SREBF2, CAV1, CHRM4, PRKCB, CXCL11, TNFRSF1A, MAP2K1, IGFBP3, APP, PIM2, ARHGAP35, OXSM, MMP7, CDKN1A, TDP1, HSP90AB1, PDE3A, TIMP1, MAOA, BCL2, MMP13, SLC6A4, PECAM1, JUN, CYP1A2, HSD3B1, ALB, NCOA1, PARP1, CDKN2A, SAA1, IRF1, PPARA, COMT, TRPV1, CA2, PTPN1, RPS6KA1, PRKCA

Column: DataSheet_4.xlsx-Sheet1-GeneID; DataSheet_6.xlsx-Sheet1-tuberculosis
Genes (1062): AKT1, SFTPA1, CES2, UBE2L6, CCL3, MASP1, NOTCH1, KLK4, NT5E, RIPOR2, NEU1, TIRAP, RELA, VPS33B, MIF, SERPING1, PTS, METTL3, CD274, PLCG2, CCN2, CYP2S1, YY1, MSLN, NFKBIL1, CDH13, ESD, DHFR, PHKA2, CYP51A1, CYP2D6, KCNN1, RAB11A, MRC1, CSF2, CLEC6A, IL15, ITGAM, STAT2, FIBP, MDH2, ESRRB, RAB5C, CYP2B6, PSMB9, TNC, ZEB2, IL2RA, HACL2, STXBP5, IL9, CTSD, ETFDH, SAA4, PKP2, FGA, IL1B, SLC11A1, GUCY1A1, IL2RB, INHA, PRF1, CYP3A4, CEBPB, FCGR3A, IL7R, FN1, TMPRSS6, POMC, POMGNT2, MPP1, VKORC1, NCF1, GLRX5, LGALS9, MTOR, CUZD1, HLA-DMA, CASP8, AGTR2, XCL1, FZD5, CHIT1, LIF, IL7, DLAT, PDCD1, CSF3, MMP7, EDNRB, SEPTIN8, GBP1, CPT2, KIF5B, ITGA4, MCL1, STAT3, SFRP1, OPRM1, KIR2DS3, C11orf87, LARS1, APEX1, ARFGAP1, VPS33A, SOCS3, CORO1A, PTGER4, OSM, PTX3, MOG, CYP1A2, VAMP8, BMP6, SPP1, SERPINC1, CTDP1, PDE3B, NFE2L2, MICB, ZXDC, GATA3, RPS12, HP, PDE1A, KIR2DS1, NADK, RPTOR, TPI1, GLO1, PTEN, NQO1, TF, IL4, WFDC2, IL23A, SH2D1A, EBI3, EPX, HLA-DQB1, GGT1, NNT, IL22, ENO1, TNFRSF8, DIAPH1, NR2C2, RPS3, UBE3A, CCL27, CMPK1, MMP3, PLEK, PRKD1, NADSYN1, KLRG1, UBC, CTSB, CXCR4, MR1, HLA-G, TREM1, GZMA, IL2, CES3, KIR2DL1, SP110, ULK1, AGK, CRP, HDAC11, IL36A, CALCA, GPT, CTNNB1, CD63, G6PD, CISH, LONP1, CCL15, C4B, AGER, SRSF3, CCR6, HLA-DRA, PRDX6, MMP12, CCL8, HDAC6, MT-CYB, EEA1, PCDH15, AHCYL2, HLA-C, VDAC1, FBL, DLL4, B2M, CD5, CYP2C8, ICAM4, DHX9, HK2, TNFSF8, CLEC9A, RAB7A, MFN2, MT-CO3, MC4R, F3, IGF2R, LIPA, MYBBP1A, TBX21, TOLLIP, ARPC4, ACE, ATP6V1H, SERPINA3, FDXR, ZNF740, CXCL9, ADIPOQ, NCOR1, RELB, SLC29A1, NSF, CARD8, TKT, IL22RA1, CD1B, CRAT, TCIRG1, GLUL, IL20, BPIFA1, UNG, IL12RB1, MMP1, TRIM14, TREM2, GPT2, PPIA, XIAP, TGFBR2, MMP8, RAD50, NCF2, IFNAR1, PKP3, CXCL3, CYGB, PRTN3, PPP2R3C, FCGR2A, MT-ND6, AVP, DUOX2, CD59, LILRB1, ALPP, BORCS8, PLCD1, EPO, CD79A, PHGDH, IRF3, RYR2, PLA2G2A, DUSP16, RIPK2, BCL2, C4A, HSP90B1, SOD1, SP1, GNE, GSTM1, TNKS2, PDF, YWHAE, FTSJ1, REL, ABCC1, DTYMK, TADA2A, BAG6, CD82, CTRB1, STX6, DEFB103B, ROCK1, CST3, KLK3, SIRT3, FAS, CYRIB, CTLA4, MARCO, ASPG, BAMBI, NRL, HLA-DQA2, TNFSF13, BORCS7, TXNRD1, RAB14, CCR3, IMPA1, PTPN22, DUSP14, UGT2B7, RBP4, CCL18, CYP2E1, FBXL8, SIN3A, HCST, RNASE3, DIABLO, AGFG1, SLCO2A1, HMGB1, DHPS, CD4, ATG4C, TAB3, NFKB1, NR1H3, IL5, MPC2, EGFR, BORCS5, HSPE1, EGF, CLEC7A, PEX6, MET, LEP, SOCS1, NAT2, IFIT1, IFI35, RELL1, SCUBE2, SLC11A2, MAPK1, CREB1, CUL9, CALB2, EXOSC10, BST2, CUBN, CTAGE1, CCL2, NLGN4X, DRAM2, SAA1, MYD88, KRT19, TIMP2, CD1A, SOD3, COASY, AGXT, RPS27A, CEACAM5, HLA-DQA1, PNP, PIK3R1, OASL, IL1RN, TMEM50B, CXCR2, STAT6, ESX1, ATP4A, MPO, PRKCZ, JAK2, CCL11, ADK, PARD3B, SERPINB1, CBL, PON1, RETN, CTRB2, HFE, MB, IL12A, IRF9, ITGAL, CFHR2, CYP7A1, TIMP1, BATF2, PEPD, TSC2, BHLHE40, MPST, MTHFR, MGLL, CXCR3, SIGLEC1, DUSP19, CD34, MASP2, KLRD1, MSBP2, IFNA1, HLA-DRB4, POLK, VEGFA, XCL2, PRDX2, BORCS6, RIMS2, ITGB1, LEPR, MYT1L, IL11, CD27, CLRN2, C6orf118, PTGS2, LRBA, CYP2C9, PLAT, IL36G, PTPN2, DEFB4A, ICAM3, ACTG1, MSRB2, SIGIRR, SNCA, MMUT, IRF1, PPARG, ZBTB25, NT5C1B-RDH14, CD28, MAP3K5, JUP, FZD6, VIM, ACACA, B3GAT1, NOS2, JUN, GCLC, ATN1, NR1I2, EPAS1, CCL24, PTGS1, RALA, MICA, FOXO1, IFNA2, RBBP8, GSTP1, TLR10, OAS1, BTLA, EEF1A1, CCR7, TNFRSF9, TREML2, TLR3, TRG, RBP3, MPC1, SH3RF1, THBD, BTNL2, IL17A, DBT, CEACAM7, ITGA5, PARP9, BAX, ITGB3, AADAC, GRP, SFPQ, MFHAS1, MSRA, IFIT3, NKRF, CAMK2G, XPO1, NLRC4, ALDH9A1, CLEC4E, ASAP1, HDAC1, JAK3, AHCY, MARS2, HMOX1, BLVRB, HLA-B, C5AR1, CD5L, SERPINB9, NCAM1, COLEC11, HAMP, CRTC1, BPI, VPS11, LAG3, TGFB1, DDN, GZMB, ERVW-1, TOX, NR1H2, NAGLU, PF4, ELN, LIG1, LAMP1, ADAM17, CR1, S100A8, ZNFX1, TRAF6, RRM1, SPN, SIGLEC14, CABLES1, TNFSF13B, CNKSR1, PACRG, PIAS1, DROSHA, USP18, IDO1, TBK1, FDX1, PGK1, TRD, ARRB2, DCN, SLC35A2, MAPK8, TRAF3, SFTPD, AICDA, IFITM3, PDCD1LG2, ACR, IL27RA, PSMB8, CBS, RCN1, TENT5A, TNFRSF4, HGS, NR3C2, ALB, CXCR1, CR2, TLR1, IL17D, IL12RB2, NR2E3, RAB33A, TXN, SLC40A1, TAX1BP1, MYO18A, C3, ARG1, SLC2A1, PDP1, TLR8, CALCOCO2, RAB5A, IL3, NEIL1, ABCB1, LGALS3, CXCL11, LCN2, RNASE7, PLAUR, STAT4, IL37, HLCS, LTA, LAMP2, DLD, CGAS, NME4, PTPN6, DSCAM, MMP10, HLA-DQB2, GFER, SLCO1B3, CASP3, TFAP2A, PTPRC, ALOX5, CD1C, FCN3, TSC22D3, STAT1, TRAF1, NLRP3, IL27, MAPKAPK3, PDIA6, LSM4, RAB20, ENTPD1, KCNT1, AFP, PIK3R4, LTF, SGMS1, POR, GSTT1, MAP2K1, CCN6, RPN2, CYP2C19, CLEC4M, VDR, CD163, GATA6, CDX2, CARD9, DSC3, GLIS3, CX3CL1, PARK7, CD80, PLG, PRDM1, TAP1, TGFBR1, CYP27B1, CASP10, GRIN1, CANX, PROCR, IFNGR1, RAD51, TUBG1, FASLG, LTA4H, SERPINA1, TIMM10, NR1D1, DLL1, JAK1, IL33, ITIH2, SELL, PYCARD, FTH1, SH3RF2, HSPD1, LGALS8, TNFRSF18, RNF187, GUSB, LBP, KIF3A, UNC80, TLR9, HLA-DPB1, AIM2, CD38, HIF1A, TRIM25, ATG9B, CUTA, HSPA4, HLA-DRB1, VAMP3, APLP2, IFNG, KRIT1, CD53, POSTN, SLC22A5, GC, CASP1, TST, VCAM1, FH, NAT9, PIK3C3, ADCY3, CTNNA3, SAMHD1, LRP2, NAT1, CCL23, DGKQ, CCL26, GMDS, ISG15, ADAMTS4, NLRP12, CD68, SIRT1, DUOX1, HLA-A, LTB, SPHK1, CD69, FCGR1A, PDE6B, ABCG2, SRC, DNAH8, IL13, TNFSF15, BECN1, ADPGK, SLC22A4, PMP22, CCDC6, AMACR, FOXP3, ABCC2, IFNGR2, CXCL2, PRDX1, GSR, TNFRSF11B, CASP9, DSG2, ELANE, PLEKHM2, GLYATL1, SLPI, HSPA1A, RAF1, SLC39A8, AKR1A1, CTDSP1, HLA-F, DEFA4, TYMS, TGM6, NDUFA5, RLBP1, NXF1, RSPO4, CDKN3, MBL2, IL1A, KLRK1, FUT2, SAMD9L, C1QA, THBS4, ICAM1, LYZ, CFHR5, SLAMF1, ABCA1, CD40, PECAM1, CD247, VTI1B, TOP2A, RIDA, AMH, DYNC2H1, CDIPT, MAGI1, IFNAR2, WNT5A, ZMPSTE24, IFITM1, PRKN, MKRN1, ACP1, PITRM1, TNF, RAB13, CD14, TRIM22, NCF4, RALBP1, MUC16, CXCL5, CXCL8, XDH, GNLY, IL4R, IRAK4, SLCO1B1, TNFSF11, SLC2A3, NELFCD, PGM1, ARL8B, ADCY10, PSG2, NCR1, FTO, MT-ND2, IL18, CLEC1A, TLR5, ABL1, EMB, CFC1, PRDX5, S100A4, NFKBIA, SDCBP, FEZF2, KPNA1, SLAMF6, GP2, PTGER2, CTSG, HCN4, SLC26A6, CTSZ, F2, GAPDH, TLR7, ANO9, CCL5, SLC7A11, TBP, LY96, KPNB1, RNF213, SP140, TGIF1, IL23R, IRAK1, UPK3A, PTK2B, ZNF229, RORC, GAB2, FMO2, RPSA, CD40LG, FPR1, ICOS, CD209, EIF2AK3, FCGR3B, BMAL1, MBP, IRGM, HLA-E, DPEP1, TNFAIP3, IL1R2, POLB, ANXA1, ATG16L1, IL17F, DEFA1, LILRB2, IDH1, AGTR1, DHX36, MAPK14, P2RY1, HMGCR, FASN, PRL, NPPB, CCR2, SFTPA2, MAPK3, ATF2, M6PR, TAT, ITGB2, CXCL12, SCGB1A1, GSK3A, CXCL17, CLEC12A, OGDH, ANXA3, HAUS6, CCL3L1, ABCG4, CGB3, PGCKA1, TLR2, ITGAX, MAF, PDE4A, TAC1, HSPA8, GLDC, FOXO3, MMP14, H6PD, UBASH3B, ORM1, PIK3CA, ITGAV, LMNA, MMP9, TLR4, PPARA, UBA52, CAMP, NFAT5, ATP12A, REN, ZAP70, CCR4, PPIG, MARS1, ANXA5, CD1D, P2RX7, CYBA, ATG3, CTSW, TNFRSF1B, CXCL1, EDNRA, CFTR, GBA1, IL18R1, AHR, SIRPA, IL6R, CD36, CP, SOD2, IL26, TGFB3, IFI44L, SRSF2, CCL20, NT5C1B, PCK2, TTN, KSR1, SNRNP70, LRRK2, SLC22A1, IL32, CYP1A1, NOTCH4, EREG, IGK, SERPINF2, TP53, CXCL10, TUB, DSC2, TMEM43, PTPN3, CCR1, TTR, ADA, IKBKG, RECK, DEFB1, PPM1A, MMP2, IL1RAPL2, IL10RA, GPI, S100A9, ABCB7, CCL4, WT1, CD160, CYCS, CALM1, CIITA, TAB2, IFIT1B, IL10, HLA-DRB5, HGF, ACTA2, NOD2, ENO2, TLR6, HSP90AA1, FCN2, CD8A, KXD1, SLC17A5, S100A12, TYK2, CD244, CS, TRAF2, IFNB1, RBKS, CAT, PSD3, WDFY2, HPRT1, GLTP, IL24, DUT, CCL1, PLA2G4A, HLA-DRB3, CD226, IL12B, ABCB11, MAP3K7, MC3R, IL21, PTK2, PGLYRP2, DEFA3, HAVCR2, TRAFD1, GBP5, LACTB, IL1R1, HSD17B8, MX1, TAP2, TRIM27, CD86, UBB, QTMAN, CARD16, PPCS, CYBB, LSP1, GPR183, ASAH2, PDPK1, ZNF77, CCR5, ATF3, IRF8, CYP11A1, TIMP3, KLRB1, IL6, NPC2, TNFRSF1A, TOP2B, QPRT, ARPC1B, ADRB2, KIR3DS1, UGT1A6

Column: DataSheet_6.xlsx-Sheet1-GJZLW_AND_tuberculosis; DataSheet_6.xlsx-Sheet2-GJZLW_AND_tuberculosis; DataSheet_7.csv--name; DataSheet_7.csv--shared_name; DataSheet_8.xlsx-Sheet1-name
Genes (118): IRF3, AKT1, MAPK3, STAT3, OPRM1, TIMP1, AHR, CYP1A2, MMP1, NCF1, TNFRSF1B, PPARA, CTRB1, IL4, TNFRSF1A, MMP3, EGFR, SAA1, RAF1, IL10, POR, F2, SLPI, CYP2B6, MMP10, DUOX2, PTGS1, IL2, PON1, RPSA, NFE2L2, VEGFA, ABCG2, GSTP1, PTEN, ELANE, VIM, PLAT, DPEP1, G6PD, SP1, CXCL8, TNF, VCAM1, MMP2, ICAM1, GSTM1, NOS2, THBD, MMP9, TBK1, IL6, ALB, MAPK1, CYP1A1, TGFB1, CYP3A4, TIMP2, CD40LG, XDH, RELA, ADRB2, NFKBIA, MMP7, EDNRA, MAP2K1, FOXO1, HK2, SIRT1, BAX, PPARG, PTGS2, CD4, HIF1A, CREB1, NQO1, NR1I2, CXCL10, NR3C2, MMP14, CTSD, F3, MAPK14, CCL2, PECAM1, CXCL2, JUN, TP53, HMOX1, ABCA1, TOP2A, CASP8, BCL2, PLA2G4A, CAT, TLR4, CASP9, DHFR, LTA4H, STAT1, CASP3, CRP, MPO, IL1A, CXCL11, IL1B, CTNNB1, EGF, ACACA, IFNG, SOD1, SPP1, FAS, IRF1, FASN, ALOX5, MAPK8, CYP7A1

Column: DataSheet_6.xlsx-Sheet2-Only_GJZLW
Genes (224): ACLY, HAS2, CHRM3, AHSA1, IL6ST, E2F1, CDK6, COL3A1, MAP2, PIK3CG, CHEK1, CHRNA2, SLC2A4, BCL2L10, AUH, ACADM, PRKCB, MYC, ECE1, MT-ND6, FOS, CYP3A7, MAOB, ABCG1, BIRC5, JUND, FYN, ESR1, ODC1, UGT1A1, PKIA, PLAU, NCOA2, CYP1B1, CCND1, ADH1C, NOX1, NKX3-1, COL1A2, NOX3, CHRM4, PGR, F7, ADRA2C, MMP13, EGR1, GDPD5, PCNA, SRD5A2, PSMD3, PDGFRB, BCL2L2, AGT, GJA1, CDKN1A, GABRA5, PLCG1, PARP1, KDR, FOSL2, MGAM, ELK1, PPP3CA, ECI1, PIM2, ME1, CEBPA, ATP5F1B, KCNK10, IVL, HADHB, HSPB1, IKBKB, SREBF1, RASGRF2, PRKCE, HSPA5, APP, SREBF2, HSP90AB1, DECR1, MAOA, RXRA, PPARD, EDN1, SERPINE1, CDKN2A, GABPB1, FGFR1, SELE, GABRA6, RB1, FGF10, ACOX1, PCOLCE, TRPV1, EEF1E1, OXSM, CASP7, TDP1, KCNK2, ADRB1, PTPN1, ACP3, BCL2L1, SLC6A2, ABCC4, PRSS1, ERBB3, AR, C1R, UCP2, CAMKK2, NOS3, KCNMA1, CA2, PTGES, OPRD1, HSD3B1, NPEPPS, CHEK2, MDM2, DRD1, CCNA2, PTGES2, RUNX2, CLDN4, CDK4, SELP, ALDH3A1, MADD, LDLR, NR3C1, FLT1, PDGFB, COL1A1, PDE3A, MUC5AC, PRKCA, MAP3K1, RXRG, EIF6, NOXA1, HTT, COMT, IGFBP3, PTGER3, AKR1C3, RASA1, GSK3B, CHRM1, RUNX1T1, EHHADH, CAV1, ERBB2, SLC6A3, FOSB, FCER1A, CDKN1C, ADRA2B, MAPK7, JUNB, IGF1R, DCAF5, INSR, AKR1B1, HSD3B2, E2F2, DPP4, RPS6KA1, ADRA1A, NCOA1, EPHA2, DNMT3A, ADRA1B, HTR2A, GABRA2, BAD, ADRA2A, PRKACA, ADRA1D, HERC5, GABRA3, PYGM, CHUK, TEP1, CCNB1, CETP, GSTM2, BAK1, SCN5A, ARHGAP35, SULT1E1, DRD2, CDK1, DIO1, CDH1, BBC3, RASSF1, TOP1, NR1I3, GLB1, HOXD1, PIM1, CHRM5, DNMT3B, SLC6A4, FOSL1, IGF2, RPS6KB1, ACHE, CHRNA7, OLR1, GABRA1, ESR2, HSF1, CDK2, ALDH2, FGF2, F10, GRIA2, AMY2A, KCNH2, CHRM2

Column: DataSheet_6.xlsx-Sheet2-Only_tuberculosis
Genes (946): HACL2, RCN1, RAB5C, SLC2A3, ESRRB, ACR, DUSP16, TLR2, WT1, MAPKAPK3, PRL, ASPG, GPT2, TREM1, MAP3K7, KIF5B, PKP3, IL18, FOXO3, TNFSF8, MAGI1, MC3R, CES2, IFNG, SIN3A, SGMS1, HLA-DQA1, CD27, IFNGR2, AIM2, LRP2, DDN, NCOR1, NME4, PGLYRP2, WFDC2, DNAH8, MPP1, CASP10, SLC29A1, PTPRC, CCL20, RPS3, NAT2, POMGNT2, ACTA2, HAVCR2, PTGER2, MAF, MT-CYB, UBA52, CCL15, EBI3, NOD2, MRC1, TFAP2A, DHX36, MARS1, JAK2, CD59, CTDSP1, IL7, IL36A, MAP3K5, HSPE1, LILRB2, ZMPSTE24, POLB, COASY, TRIM14, DRAM2, CCL18, S100A4, PTK2B, CCR4, MYBBP1A, CCL3L1, GLYATL1, TLR3, CARD16, PMP22, CRAT, HDAC11, SLC11A1, CD34, KIR3DS1, RAB14, ANO9, SERPINA1, LCN2, FOXP3, NR1H2, MYO18A, LGALS8, CTAGE1, AHCYL2, HPRT1, TNKS2, PTPN6, YY1, IL20, GZMA, CNKSR1, DGKQ, CLEC12A, NPC2, TAP2, TGFBR1, TIMM10, VTI1B, CCL3, PTX3, PKP2, CALM1, DEFB1, EREG, CYP2E1, COLEC11, LARS1, LEP, FDX1, IL3, TRAF3, NXF1, RPTOR, SOD2, HSD17B8, PSMB8, CPT2, CCL4, CD1B, ANXA5, HLA-G, CD5L, AGXT, IDH1, SRSF2, PITRM1, GPI, IFNGR1, HP, POMC, ADIPOQ, AHCY, NADSYN1, FZD5, NR2E3, PGCKA1, CCN6, ENO2, FCN2, ANXA1, LTA, IL23A, ARFGAP1, ABCC1, CCR7, TXNRD1, DHX9, PLEK, LTF, HAMP, IL33, ESX1, PHGDH, GRIN1, CD226, FCGR3B, CXCR3, NCR1, TOX, GBA1, GLUL, PRDX5, KCNT1, SERPINA3, HLA-B, VDAC1, DEFA3, HLA-DRB1, CHIT1, SEPTIN8, C5AR1, DIAPH1, PTPN2, CD68, PSMB9, TKT, ENO1, DBT, KIF3A, APLP2, NFKBIL1, WNT5A, TCIRG1, XIAP, CCR3, SPHK1, MDH2, CCL23, B3GAT1, TSC22D3, ENTPD1, RBP3, ACE, AGTR1, CGB3, HLA-F, ULK1, DEFB4A, BTLA, BST2, VAMP3, NFAT5, IL5, PLEKHM2, FPR1, UGT1A6, ITGAV, PRKN, RORC, MASP1, TNFRSF9, SNRNP70, PDF, CTSB, IFIT1, TRAF2, CD38, KLK3, CD14, PTGER4, LRRK2, CD53, FH, TLR7, NSF, VPS33A, CYP2C8, IL17D, MET, FCGR1A, CXCL9, FIBP, ROCK1, FUT2, HDAC6, PARK7, ICOS, SDCBP, TIRAP, TF, CYP27B1, ORM1, PDE3B, ICAM4, IFITM1, MFHAS1, ITGB1, CYP51A1, SIGIRR, LMNA, PYCARD, NOTCH4, MX1, ABCG4, H6PD, CD36, MOG, PDCD1LG2, MSBP2, RAD51, SLCO2A1, KPNB1, CLEC9A, MGLL, NLRP12, CANX, OAS1, FZD6, IL27RA, RALA, HLA-DRB4, PTK2, SLAMF1, ACTG1, KLRG1, TYK2, TAB2, PDPK1, MMP12, CLEC4M, ZNF229, STAT6, NADK, IL23R, LONP1, DEFA1, KLRK1, PSG2, CYP2D6, CLRN2, HSPD1, NLRC4, LGALS9, EMB, NLRP3, GUCY1A1, NKRF, AGFG1, CD40, MT-ND2, SLC2A1, XCL1, SLC22A1, EPX, CIITA, TNFRSF18, P2RY1, SERPINB1, CARD9, CEBPB, HSPA4, IL12B, IRF8, SLCO1B3, GLO1, SH3RF1, SP110, SIGLEC1, EIF2AK3, TLR9, MSRA, TMPRSS6, REN, RECK, HLA-C, IRAK1, HSPA8, CD209, MBP, RNASE3, MASP2, RBBP8, DUT, MTHFR, TNFRSF11B, NT5C1B-RDH14, AFP, CCL2, S100A9, IL11, ARL8B, C4B, SOD3, TNFAIP3, NNT, PPM1A, OSM, EPO, LGALS3, SAA4, BECN1, TREML2, CALB2, PF4, ATG9B, FCGR2A, TNFRSF8, M6PR, CEACAM7, UPK3A, RNASE7, PIAS1, IFITM3, KXD1, IL18R1, USP18, HFE, CDH13, GSR, VKORC1, GBP5, ITGAL, IL2RB, CXCL12, CR1, FCN3, JUP, NCF4, CCR6, ATP6V1H, HAUS6, GLDC, CTLA4, GNLY, RPS27A, CFHR5, CCR5, POLK, HLA-DQB1, CUBN, DUSP14, TAX1BP1, BORCS7, TRG, FN1, CD1C, C6orf118, MMUT, CCL27, TREM2, KIR2DS1, RNF187, TNFSF13B, CD163, MSLN, ADPGK, IL1RAPL2, NELFCD, XPO1, CMPK1, IL26, PARD3B, TENT5A, S100A12, BORCS6, ITGB3, CYRIB, TSC2, GNE, ACP1, DLL4, HCST, IL1R2, TPI1, IL21, MYD88, FEZF2, LBP, TTR, CST3, ITGA4, SERPINF2, SLC26A6, BAMBI, KIR2DS3, PEX6, GFER, GSTT1, ALDH9A1, DHPS, ITIH2, CASP1, ITGAM, ALPP, MPC2, RAB33A, NDUFA5, IL36G, KLRD1, RIPOR2, DLL1, TNFSF15, PIK3R4, SFRP1, TUBG1, HLA-DRB5, RSPO4, GLTP, SIRT3, SRSF3, NR1D1, PACRG, EEF1A1, CD160, IDO1, CTNNA3, AGTR2, HLA-E, MYT1L, PPP2R3C, SIRPA, TRAF1, SELL, LIPA, LRBA, TBP, THBS4, CUTA, SRC, MMP8, UGT2B7, LAMP1, IL2RA, ATF3, TLR10, GP2, RPN2, PDIA6, VPS33B, VDR, DUSP19, ATF2, TOLLIP, AGER, TGIF1, CR2, GUSB, IL17F, CP, CCR1, LILRB1, KLK4, CCL24, CYCS, CYBA, HLCS, SLC40A1, CTDP1, DLD, SFTPA1, CAMK2G, FBXL8, ABCB1, RIMS2, DCN, IL12A, SPN, FTH1, ERVW-1, CD80, ARPC4, FBL, HSPA1A, RIDA, KIR2DL1, TBX21, FCGR3A, CXCL3, BMP6, PEPD, PTPN3, CD82, SFTPA2, CRTC1, YWHAE, STAT4, IL15, MSRB2, HLA-DMA, CABLES1, CSF2, SCGB1A1, CXCL1, ADK, SH2D1A, IFNAR2, PPIG, RIPK2, PRTN3, NLGN4X, DSC3, TGFBR2, CTRB2, CCL8, OGDH, LACTB, KPNA1, IL12RB1, MTOR, AKR1A1, LYZ, IL1R1, GMDS, PGK1, IFNAR1, PDE4A, TIMP3, ZNF740, DSC2, HLA-DQB2, CDIPT, IL24, CCN2, CTSW, BATF2, S100A8, ZAP70, PPIA, TRIM22, EPAS1, IL37, CBS, KCNN1, AGK, TOP2B, SH3RF2, CUZD1, UBE3A, MARCO, GPT, CXCR2, BMAL1, NAT1, PRDX2, ICAM3, LTB, MICA, NOTCH1, GSK3A, ZNFX1, TNFSF13, CYP2C19, TNC, PROCR, CALCA, NAGLU, GATA6, VAMP8, DEFB103B, IL1RN, CYBB, KRT19, TXN, SERPINB9, IL6R, AICDA, CYP11A1, RAB11A, LSM4, KLRB1, UBASH3B, NPPB, IL7R, SFTPD, TYMS, HSP90AA1, RLBP1, MICB, CD69, EEA1, TNFSF11, STAT2, CCL26, CISH, IL17A, UBB, NAT9, HLA-DPB1, CFC1, MCL1, CD1D, NT5E, B2M, HLA-DRB3, FDXR, GLIS3, UNC80, CLEC6A, RAB5A, UBC, TRIM25, GAPDH, CBL, CYGB, SOCS1, PDP1, CD1A, TAP1, CD79A, CTSG, PDE6B, SIGLEC14, IL32, SLC22A4, QTMAN, CDKN3, TTN, MPC1, ELN, CD63, TGFB3, ARG1, NFKB1, TNFRSF4, TAB3, PRDX6, JAK1, ARRB2, ARPC1B, PTPN22, FMO2, RBKS, TLR8, HGS, LY96, IFNA2, C11orf87, TMEM50B, PLAUR, RPS12, STXBP5, GBP1, SLC11A2, NCF2, RRM1, HMGB1, RAB20, IFNB1, HGF, BORCS8, TLR6, ADAM17, C1QA, IL13, ZNF77, CEACAM5, MC4R, LEPR, CD8A, RELL1, ADAMTS4, ATP12A, GGT1, PHKA2, SERPING1, ZBTB25, QPRT, ADCY10, CD86, SNCA, CLEC7A, CD5, LIF, RBP4, ABL1, ISG15, WDFY2, IRAK4, GATA3, UNG, BPIFA1, CSF3, TGM6, AVP, CFHR2, RALBP1, IFNA1, ATG16L1, HLA-DQA2, BTNL2, IFI35, BPI, GLRX5, DUOX1, TAT, ABCC2, ESD, ANXA3, CLEC1A, MIF, TRD, SOCS3, GC, AADAC, CDX2, HMGCR, PIK3R1, SAMD9L, CALCOCO2, RYR2, IFI44L, PRDX1, MFN2, HLA-A, ATN1, NR1H3, GPR183, ZXDC, ITGA5, C3, ATG4C, XCL2, IL27, VPS11, LAMP2, ABCB11, IL9, MB, REL, RAB13, PSD3, MT-CO3, CYP2C9, DEFA4, DROSHA, CX3CL1, NRL, PRDM1, ZEB2, CCL11, TRAFD1, CCR2, INHA, DSG2, ATP4A, CES3, IMPA1, NR2C2, ADA, CAMP, TLR5, BAG6, AMACR, IL22RA1, ITGAX, CCDC6, MPST, CXCL17, RAD50, TAC1, SLAMF6, GRP, ASAP1, IKBKG, PIK3CA, FTO, PLA2G2A, PCK2, CYP2S1, LIG1, PNP, DTYMK, NT5C1B, ABCB7, RAB7A, SLC35A2, PTS, SCUBE2, GZMB, DLAT, CARD8, SAMHD1, SLC7A11, IRGM, APEX1, FTSJ1, PRKD1, METTL3, KRIT1, STX6, MR1, CXCR1, OASL, CORO1A, SLC39A8, NEIL1, TLR1, RETN, DYNC2H1, ETFDH, BORCS5, TRIM27, PLCD1, CGAS, ASAH2, SFPQ, PLCG2, MARS2, IFIT1B, PIK3C3, IRF9, SLCO1B1, CD274, POSTN, CFTR, CXCL5, PCDH15, SP140, EXOSC10, PDE1A, LAG3, SLC22A5, IGF2R, GCLC, PLG, ADCY3, BLVRB, MBL2, GAB2, PARP9, CCL5, FGA, TMEM43, CUL9, NCAM1, PGM1, P2RX7, UBE2L6, PRF1, FASLG, CD28, HDAC1, KSR1, ITGB2, HLA-DRA, MT-ND6, TUB, CD244, IL12RB2, IL10RA, IFIT3, CXCR4, BHLHE40, JAK3, MKRN1, HSP90B1, IL4R, IL22, CTSZ, MUC16, EDNRB, RELB, PPCS, CS, LSP1, PRKCZ, IGK, TADA2A, CD247, SERPINC1, CCL1, ATG3, NEU1, HCN4, DIABLO, SLC17A5, TRAF6, CLEC4E, AMH, RNF213, DSCAM, C4A, PDCD1, TST

Column: DataSheet_9.csv--name; DataSheet_9.csv--shared_name; DataSheet_10.xlsx-Sheet1-name
Genes (107): CASP9, IL6, NQO1, IRF1, SP1, CD4, ALOX5, AKT1, F2, CXCL10, ALB, MMP9, IL1B, PPARG, SLPI, EGFR, CYP2B6, NFKBIA, MMP2, COL18A1, SAA1, LTA4H, ICAM1, ACACA, CASP3, G6PD, AHR, EGF, MMP7, NCF1, VIM, TBK1, CXCL8, MMP10, PTEN, SIRT1, STAT3, SPP1, POR, PTGS1, JUN, BAX, F3, ELANE, STAT1, IL4, RAF1, PLA2G4A, RELA, MAPK3, CCL2, VCAM1, TP53, CYP1A1, MAPK14, FAS, CD40LG, CTSD, HK2, PLAT, GSTP1, MMP14, EDNRA, CTNNB1, TIMP2, IRF3, NFE2L2, CRP, TGFB1, MAPK8, CYP3A4, PTGS2, IL10, NOS2, NR1I2, PPARA, TNFRSF1A, DUOX2, TNFRSF1B, GSTM1, CYP7A1, IL2, CAT, CXCL2, SOD1, TNF, IFNG, CREB1, PECAM1, IL1A, FASN, TIMP1, XDH, BCL2, MAPK1, MMP1, MAP2K1, MMP3, THBD, CXCL11, CASP8, TLR4, FOXO1, HMOX1, CYP1A2, HIF1A, MPO
